Paper: PMC10234290
Gene lists read by software from the paper's tables and supplementary files (Rummagene). Names were converted to human gene symbols, whatever the organism studied; row order is not kept.

Column: crc-22-0483-s01.xlsx-Mock_nuc_vs_Mock_cyto-Gene_Symbol
Caption: their relative abundances in the nuclear and cytosolic fractions were calculated (Supplementary Fig. S5; **Supplementary Table S1**)  List of proteins identified using mass spectrometry, and their relative abundances in the nuclear and cytosolic fractions  Click here for additional data file
Genes (362): A2ML1 ABL1 ACTR6 ADAR ADGRE2 ADNP AEBP2 AGAP1 ANKRD11 AQR ARGLU1 ARID3A ASMTL ASXL2 ATF1 ATF7 ATP5PF ATXN7 ATXN7L3 BACH1 BAZ1A BAZ2A BCL7A BCL7B BMI1 BRCA1 BRD1 BRD8 BRMS1 BRPF3 C1orf174 CAAP1 CASP9 CASZ1 CCAR1 CCDC9B CCNC CD99 CDK13 CEBPB CHAMP1 CHD2 CHD4 CHD6 CHTOP CIZ1 CLU CPSF7 CREB1 CREBBP CRELD1 CSTF3 CTCFL DAXX DDAH2 DDX23 DDX3Y DEK DHX33 DHX34 DNAJC3 DNM3 E2F3 EEPD1 EFNB1 EHF ELF2 EPC1 EPHB1 EPHB3 EPN3 ESRRA ETV6 F5 FBLL1 FBXO28 FHIP1B FLG FOSL2 FOXA2 FOXC1 GABPB2 GALNT1 GATA6 GATAD2A GLYR1 GNPDA2 GON4L GPATCH11 GRHL1 GTF2H3 GULP1 H1-0 H1-1 H1-3 H1-4 H1-5 H1-6 HMGA1 HMGN2 HMGXB4 HNF1B HNF4G HNRNPA1L2 HNRNPA2B1 HNRNPA3 HNRNPC HNRNPCL1 HNRNPCL2 HNRNPCL3 HNRNPDL HNRNPL HSPA6 IMP3 ING2 INO80B INO80D INO80E INPP4B INTS12 INTS4 INTS6L IRF2 JMJD1C JUNB KANSL3 KDM6A KHDC4 KLF16 KMT2C KNL1 KRT36 KRT38 KRT84 L3MBTL2 LAS1L LCN2 LHPP LIMCH1 LMNA LMNB1 LMNB2 LY75 MACROH2A2 MAFG MAN1A1 MATR3 MBD4 MBTD1 MCFD2 MED23 MED24 MED26 MED7 MEIS1 MFF MORC3 MPHOSPH10 MPHOSPH8 MRGBP MSL3 MTF2 MTSS1 MYB MYH3 NAA40 NAGA NCOA5 NFIC NFIX NOL4L NOL9 NOM1 NONO NOP56 NOP58 NR2F1 NR2F2 NSD1 NTHL1 NUDT2 NUDT3 NUMA1 NXN OVOL1 PALB2 PANK1 PANK2 PARVB PATZ1 PBX1 PCBP3 PCGF6 PDCD7 PDX1 PELP1 PEX19 PHC3 PHF10 PHF12 PHF19 PHF5A PHRF1 PIAS2 PKNOX1 PLRG1 POLDIP3 POLG POLR1H POM121 POMZP3 PPARG PPHLN1 PRCC PRDM15 PRP4K PRPF38B PRPF6 PSMC3IP PTER PTPN12 PUM2 PWWP2A RAB9A RABGAP1L RACGAP1 RAD18 RAD21 RAD21L1 RAI1 RALY RB1CC1 RBFOX2 RBM15 RBM25 RBM4B RBM5 RBMX2 RBMXL1 RCC1 RCOR3 RECQL5 RFX2 RFX7 RFXAP RNF169 RNF2 RNPC3 RPS6KB1 RRP1B RSBN1 RSRC1 RXRA RYBP SAC3D1 SAFB SAP30L SARNP SART1 SATB1 SCAF1 SCML2 SEPTIN6 SERPINB4 SETD5 SETDB1 SF3A2 SF3B4 SFPQ SGF29 SH2D3A SIN3A SIPA1L3 SLC25A46 SLC30A1 SLC38A10 SLX4IP SMARCA2 SMARCA5 SMARCC1 SMARCC2 SMARCE1 SMC6 SNRNP40 SNRNP70 SPIN1 SPTBN4 SREK1 SRSF8 SVIL SYVN1 TADA1 TADA2B TAF15 TAF1C TAF5L TAF9B TASOR TASP1 TBK1 TCF7L2 TEAD2 TEAD3 TEAD4 TERF1 TERF2 TEX10 TFAP4 TFCP2 TFCP2L1 TFDP2 TGM2 THAP11 THOC2 TIPIN TMCO4 TMEM164 TMEM192 TMPO TNRC18 TPRN TRIP11 TTF1 TWNK U2AF1L4 UBP1 UGT1A5 UHRF1 USP3 USP6NL UTP14C VIPAS39 VPS72 VRK1 VRK3 WAC WDR18 WDR43 WDR62 WDR76 WDR83 WWP1 XPC YEATS2 YY1 ZBTB11 ZBTB14 ZBTB2 ZBTB33 ZBTB35 ZFP42 ZFR ZFX ZKSCAN1 ZNF217 ZNF281 ZNF335 ZNF346 ZNF451 ZNF609 ZNF644 ZZZ3

Column: crc-22-0483-s01.xlsx-MYXV_nuc_vs_Mock_nuc-Gene_Symbol
Genes (358): A2ML1 ABCB6 ABCC4 ABCD3 ABT1 ADAM8 ADGRE2 AEBP2 AFF1 AGAP1 AGRN AKAP8 ALDH18A1 ALDH1L1 ANKRD11 ANLN AOC1 APLP2 ARID3A ASPRV1 ASXL2 ATF7 ATM AURKA BAZ2A BCL11B BOP1 BRD1 BRPF3 CAP1 CAPRIN1 CASZ1 CBX4 CCDC137 CCDC6 CCDC9B CCNB1 CCNB2 CCNC CD46 CDCP1 CDK1 CEBPB CEMIP CENPF CHCHD2 CHD1 CHD2 CHD6 CHTF8 CIT CKAP2 CKS1B CLDN4 CLK1 CNBP CPA4 CTSS CTTNBP2NL CXXC5 DAAM1 DAP3 DAXX DDAH2 DDC DDX24 DDX49 DHRS1 DHX30 DHX9 DLAT DLGAP5 DOCK6 DOHH DPH1 DROSHA DTL ECT2 EEF1B2 EEF1G EEPD1 EFR3A EHF ELF3 ELP2 EPB41L4B EPHA2 EPN3 ERCC2 ERCC6 ETNK1 ETV6 EVPL EXOSC10 F5 FAR1 FARP1 FARP2 FASTKD2 FASTKD4 FDFT1 FHIP1B FLG FOS FOXA2 FOXK1 FXR1 GALNT1 GATA4 GATA6 GNPDA2 GPATCH4 GPRC5A GPS2 GRSF1 GSE1 GTF2H4 GTF2IRD1 H1-5 H2AC1 H2AC20 H2AC21 H2AC25 H2AC6 H2AX H2BC1 H2BC11 H2BC12 H2BC12L H2BC13 H2BC14 H2BC15 H2BC17 H2BC18 H2BC21 H2BC26 H2BC3 H2BC5 H2BC9 H2BK1 H3-4 H3-5 H3-7 HDLBP HERC2 HKDC1 HLCS HMG20A HMGCS1 HNRNPA1L2 HS1BP3 HSPG2 IGFBP2 IL1R2 IRF2BP2 IRF8 ITM2B JADE2 JMJD7 JRKL KAT7 KCTD3 KDM5C KDM5D KIF16B KIF20A KIF22 KLF5 KRT1 KRT25 KRT27 KRT28 KRT7 KRT77 KRT84 KRT9 LAMB1 LAMTOR5 LCN2 LIMCH1 LONP2 LRPPRC LRRC41 LTV1 LXN LY75 MACC1 MACROH2A1 MACROH2A2 MAFF MCFD2 MED12 MFF MINK1 MPZL1 MRPL10 MRPL42 MRPS7 MT-ND4 MT2A MTSS1 MYB MYSM1 NAGA NCOA6 NCOR1 NCOR2 NEU1 NFXL1 NOXO1 NR2F2 NSD1 NUDT2 NUDT3 NUSAP1 NXN OASL OVOL1 PAIP2 PALB2 PALS1 PAN2 PARL PARP14 PATJ PAXX PDHA1 PDHB PES1 PHACTR4 PHF14 PHF19 PIAS4 PIWIL1 PJA2 PKP1 PLEK2 PLIN2 PLK1 POLR1D POLRMT PPARG PRC1 PROX1 PRSS2 PTER PTPN12 PUM2 PXMP4 QSOX1 RAB20 RAB9A RACGAP1 RAI1 RB1 REL RERE RETREG3 RHOB RHOBTB3 RLIM RNF14 RNF214 RPL36AL RPL7L1 RPS19BP1 RPS29 RRAGA RSBN1 S100A6 S100A7 S100A8 SATB1 SATB2 SCAF8 SCD SDC1 SERPINB12 SETD5 SETDB1 SFXN4 SH3PXD2B SIRT7 SLC25A46 SLC2A1 SLC38A2 SLC41A3 SLC9A1 SLIRP SNX30 SNX33 SP3 SPINT1 SPTBN4 SQSTM1 SSRP1 STAM2 STAT2 STIM2 STOM STRN STYXL2 SUGP2 SUPT16H TAB1 TAF1C TAOK1 TBC1D10A TBL1X TBL1XR1 TCF12 TCF7 TEAD2 TEAD4 TERF1 TFAP4 TFB1M TFCP2L1 TIMELESS TIPIN TMA7 TMBIM6 TMCO4 TMEM192 TMUB1 TNC TNFAIP8 TNRC18 TNS4 TOMM20 TOP2A TP53 TPPP3 TPX2 TRAPPC9 TRIM24 TRIM28 TRIM32 TSPYL1 TTN TUT1 TVP23C UBL5 UBR5 USP13 USP27X USP34 USP6NL VIPAS39 VRK3 WAC YBX2 YIF1B ZBTB33 ZFAND5 ZNF281 ZNF451 ZNF644

Column: crc-22-0483-s01.xlsx-MYXV_cyto_vs_Mock_cyto-Gene_Symbol
Genes (440): A2ML1 AATF ABCA2 ABHD2 ACIN1 ACTR5 ACTR6 ADAM8 ADGRG1 ADI1 AGAP1 AGRN AKAP8 AKR1C4 APLP2 APOBEC3B APOD APP AQR ARF1 ARGLU1 ASMTL ASNS AURKA AZGP1 B2M B3GNT3 B4GALT5 BCLAF1 BRCA1 BRD3 BRIX1 CA12 CAAP1 CACHD1 CCAR1 CCNB1 CDC5L CDC73 CDH1 CDH17 CDK13 CDK3 CDK4 CDSN CEBPG CEMIP CENPB CENPV CHCHD2 CHD6 CHST11 CHTOP CLDN4 CLEC11A CLU CPD CPSF6 CPSF7 CREBBP CST3 CSTF3 CTR9 CTSS CTTNBP2NL CYBA DAB2 DAXX DAZAP1 DDX17 DDX18 DDX23 DDX3Y DDX5 DHX33 DHX37 DLGAP5 DMKN DNAJB4 DNM3 DNMT1 DPH1 DTX2 DTX3L EGFR EHF EIF1AX ELAVL1 ELF1 ELF2 ELF3 ELMO3 EMG1 EPHA7 EPHB3 EPHB4 ERBB2 EVPL EXOSC1 EXOSC4 EXOSC5 EXOSC6 EXOSC7 EXOSC9 FAM111A FAM234A FAR1 FBL FBLL1 FDFT1 FIP1L1 FOXP1 FOXP4 GABPA GAR1 GOLM1 GPATCH11 GPT2 H1-0 H1-1 H1-3 H1-4 H1-5 H1-6 H2BC11 H2BC17 H2BC21 H2BC26 H2BC3 HAUS6 HDAC4 HERPUD1 HMGN2 HNF1A HNF1B HNRNPA0 HNRNPA1 HNRNPA2B1 HNRNPA3 HNRNPAB HNRNPC HNRNPCL1 HNRNPCL2 HNRNPCL3 HNRNPDL HNRNPH1 HNRNPH2 HNRNPH3 HNRNPL HNRNPR HNRNPU HNRNPUL2 HOOK1 HSPA6 HSPG2 IGFBP2 IK IMP3 INO80E INTS12 IRF6 ITGA3 ITM2B JADE2 JPT1 JRKL JUND KAT5 KCTD10 KDM1A KDM1B KIF11 KIF16B KLK6 KRR1 KRT84 LAMB1 LIMCH1 LIN54 MACROH2A1 MACROH2A2 MAFG MAN1A1 MAPK14 MATR3 MAX MAZ MBNL3 MEIS1 METTL13 MID1IP1 MINDY1 MLX MPHOSPH10 MRGBP MRTFB MSL3 MSMO1 MT2A MTA2 MTF2 MTSS1 MYB MYH10 MYH14 MYH9 MYL12A MYL12B MYL6B MYL9 MYSM1 MZT2A MZT2B NCOA5 NCOA6 NDC80 NDFIP2 NEK3 NFAT5 NFIC NFYC NGDN NKRF NOL10 NONO NOP56 NOP58 NOS1AP NOXO1 NPAT NRF1 NUDT21 NUF2 OAT P4HA1 PALS1 PANK3 PARN PARP14 PARP9 PBX2 PBX3 PCBP3 PCGF6 PDX1 PEX7 PHC3 PHF20L1 PHF5A PHRF1 PIWIL1 PKNOX1 PLEKHS1 PLIN2 PLK1 PLRG1 PMS2 PNN POLG POLR1H POMZP3 PRDM10 PRDM2 PRP4K PRPF19 PRPF3 PRPF38B PRPF4 PRPF6 PRPF8 PRR15L PRSS2 PSAP PSPC1 PUM2 PUM3 QSER1 RACGAP1 RAD18 RAD21 RAD21L1 RALY RB1 RBCK1 RBL2 RBM10 RBM15 RBM17 RBM25 RBM3 RBM42 RBM4B RBMX RBMX2 RBMXL1 RBMXL2 RCL1 RCOR1 RECQL5 RERE RFX3 RLIM RNF114 RNF169 RNF213 RNF214 RNPC3 RNPS1 RPF2 RPL37A RPL7L1 RPRD2 RRM2 RRP12 RRP9 RRS1 RSBN1 RUNX2 RXRA SAFB SAFB2 SAMD1 SAP30L SCAF1 SCARB1 SCD SDF4 SDHAF2 SEPTIN6 SF3A1 SF3A2 SF3A3 SF3B2 SF3B4 SF3B5 SF3B6 SFPQ SIPA1L3 SIRT2 SIRT6 SLC29A1 SLC38A2 SLC3A2 SLC7A1 SLC7A5 SLTM SMARCC2 SMC1A SMC3 SMU1 SNRNP40 SNRNP70 SNRPA SNRPB SNRPC SNRPD1 SNRPD2 SNRPD3 SNRPE SNRPF SNRPG SNRPN SNU13 SNX33 SNX5 SOX9 SP1 SP110 SP2 SREK1 SRSF1 SRSF10 SRSF11 SRSF3 SRSF6 SRSF7 SRSF9 STAG2 STRBP STRN3 TAF15 TAF5L TAOK3 TASOR TASP1 TBK1 TBL3 TCF12 TCF7 TCF7L2 TDP1 TERF1 TGFBI THRAP3 TIMM17A TMBIM6 TNS4 TOP2A TPPP3 TRA2A TRA2B TRAPPC9 TRIM25 TRIM32 TRIM65 TSPYL1 TTF2 TXNL4A U2AF1 U2AF1L4 U2AF2 UBE2C UBE2O UBL5 UBQLN2 UBR2 UHRF2 USF1 USF2 USP24 UTP15 VIM WDR36 WDR43 WDR83 WWP1 YBX3 YY1 YY2 ZBTB1 ZFAND5 ZFP42 ZFR ZMYM4 ZNF217 ZNF326 ZNF346 ZNF384 ZNF609 ZNF668

Column: crc-22-0483-s01.xlsx-MYXV_Seli_cyto_vs_MYXV_cyto-Gene_Symbol
Genes (128): ABCA2 ACTR6 ADAM17 ADAM8 AGO1 APOD ARID3A ATF2 BACH1 BAG3 BAZ2A BRCA1 BRD9 CACHD1 CCNB2 CHCHD2 CIC CLDN4 CST3 DHX33 DIAPH3 DLGAP5 DMKN DRAP1 DSC3 DTL E2F3 EPHB1 ETV6 FOXA2 FOXJ3 FOXP1 GATA4 GON4L GPATCH1 HEXIM1 HSPA6 IGFBP2 ING2 INO80E INTS6L IRF2 JADE2 KAT5 KCTD10 KCTD14 KDM5A KLF5 KRT36 KRT38 KRT84 LIN54 LONP2 MACROH2A2 MAFF MAFG MAX MAZ MCRS1 MEIS1 MEIS2 MID1IP1 MSL3 MTSS1 MZT2A MZT2B NAIF1 NCOA6 NFIC NOM1 NOS1AP NR2C2 NR2F1 NR2F2 PBX2 PBX3 PDX1 PHC3 PHF20L1 PKNOX1 PLA2G2A PLEKHG3 POLG POLR1H POTEI PRDM10 PROX1 PUM2 QSER1 RACGAP1 RAD18 RB1CC1 RLIM RNF126 RRM2 RSBN1 RUNX2 RXRA RYBP SCML2 SETDB1 SIPA1L3 SNX30 SNX33 SP110 SVIL TERF1 TFDP2 TNS4 TRAPPC9 UBL5 UBP1 USF1 UTY WDR62 WDR76 XPC XPO1 YEATS2 ZC3H11B ZFX ZFYVE26 ZKSCAN1 ZNF346 ZNF609 ZNF644 ZNF668 ZZZ3

Column: crc-22-0483-s01.xlsx-MYXV_Seli_nuc_vs_MYXV_nuc-Gene_Symbol
Genes (107): ACTA1 ADAM17 ADAM8 AGO3 APOD ARHGEF18 BAG3 BYSL CA12 CASP9 CCNB1 CD99 CDK14 CDK16 CDK4 CDSN CHCHD2 CLK1 CLU CRELD1 CST3 DHRS1 DIAPH3 DNAH5 DPP8 DTL DUS1L ELF2 ELF3 ELP2 EPSTI1 FBLIM1 FTL GLUL GNL2 GOLIM4 GPS2 H2AC20 HERC2 HERPUD1 HLCS HRAS HRNR HSPA6 HSPG2 IGFBP2 KIF11 KRT36 KRT38 KRT84 LAMB1 LCN2 LRRC58 LTV1 MAK16 MAN1A1 MCFD2 MT2A MTIF3 MYB MYH3 MYSM1 NADSYN1 NENF NRAS NUDT3 NUSAP1 PCM1 PDHA2 PDPR PJA2 PKNOX1 PKP1 PLA2G2A PNO1 PPARG PROX1 PTPN12 PTPRF PXMP4 RAD54L2 RAP2C RB1 RERE RPL36AL RRM2 S100A7 SCAF1 SIRT7 SLC38A2 SPTBN4 SQSTM1 SYVN1 TCF7 TFB1M TIMELESS TIPIN TMCO4 TMUB1 TNS4 TRAPPC9 TSC1 TSR1 UBL5 USP27X VIPAS39 YIF1B

Column: crc-22-0483-s01.xlsx-Seli_cyto_vs_Mock_cyto-Gene_Symbol
Genes (263): A2ML1 AAMP ADGRE2 AGAP1 AGO4 AGRN ANAPC2 APOD ARF1 ARL11 ASF1B ASNS ATF1 ATF2 BACH1 BANF1 BRD8 BRD9 CAAP1 CASP14 CCDC137 CCNB1 CCNL1 CD59 CDA CDH1 CDH17 CDK13 CDK3 CDK4 CDSN CEBPG CENPB CHD6 CIP2A CKS1B CLDN3 CLDN4 COA6 CSTA CXXC5 DAXX DCAF1 DDX3Y DHFR DIAPH3 DMKN DNAJB4 DNM3 DNMT1 DSC1 DSC3 EHF ELF2 EPB41L4B EPHB3 EXD2 FDFT1 FOS FOSL2 FOXP1 FZR1 GBP1 GDAP1 GGA2 GLE1 GLUL GPATCH11 GPT2 GRN H1-3 HDAC4 HEXIM1 HNRNPA3 HNRNPC HNRNPCL1 HNRNPCL2 HNRNPCL3 HNRNPL HSD17B2 HSPG2 IL1R2 IMPDH1 ING2 INO80D INTS12 IRF6 JRKL KAT5 KDELR3 KDM1B KDM5A KPNA7 KRR1 KRT10 KRT14 KRT16 KRT24 KRT25 KRT27 KRT28 KRT5 KRT6A KRT71 KRT73 KRT74 KRT76 KRT78 KRT9 LEF1 LIMCH1 LIN54 LPCAT2 LRRC58 LSM14B LTV1 MACROH2A2 MAFG MAPK12 MAPK13 MATR3 MAZ MBNL3 MCRS1 MEIS2 MLX MLXIPL MPHOSPH10 MPRIP MRGBP MYH10 MYH14 MYH9 MYL12A MYL12B MYL6B MYL9 MYO18A NAIF1 NCAPH2 NCCRP1 NCOA6 NEFH NFIC NIPSNAP1 NOB1 NOL7 NOS1AP NPAT NUDT3 OAS1 PATZ1 PBX3 PBXIP1 PCBP3 PCDH1 PERP PHC3 PHF12 PHF20L1 PIAS2 PIAS4 PKNOX1 PLA2G2A PLEKHS1 PLK1 POLG POLR2F POMZP3 PPHLN1 PRDM2 PRSS2 PSAT1 PWWP2A RAD18 RALY RASAL2 RB1CC1 RBL1 RBM5 RBMX2 RBMXL1 RFX3 RHOB RNF169 RNPC3 RPF2 RPL7L1 RPS19BP1 RRM2 RRS1 RSBN1 RUNX2 S100A7 S100A8 SCAF1 SCD SDC1 SDCBP SDCBP2 SDHAF2 SENP1 SERPINB12 SERPINB3 SERPINB4 SETDB1 SH2D3A SIN3B SLC12A7 SLC1A4 SLC29A1 SLC38A2 SLC7A1 SMARCD1 SMC6 SMU1 SNRPD1 SNRPD2 SNRPE SNRPF SP110 SP2 SPC25 SPINT1 ST14 STRN4 SUPT7L SVIL TADA2B TAF15 TAF1C TAF5L TAF7 TASP1 TCF7L1 TCF7L2 TEAD3 TFDP2 TGM1 TIMP1 TOMM20 TOP2A TPPP3 TSEN15 TTYH3 U2AF1 U2AF1L4 UBE2C USP6NL UTP18 UTY WDR83 WWP1 XPO1 YEATS2 ZBTB14 ZBTB35 ZFAND5 ZKSCAN1 ZMYM4 ZNF217 ZNF384 ZNF668

Column: crc-22-0483-s01.xlsx-Seli_cyto_vs_MYXV_Seli_cyto-Gene_Symbol
Genes (341): A2ML1 ABHD2 ACIN1 ADAM8 ADGRG1 AGRN AOC1 APLP2 APOD APP AQR ARID3A ASMTL ATF1 AURKA AZGP1 B2M B4GALT5 BAZ2A BRD8 CA12 CACHD1 CASP14 CCNB2 CCNL1 CD46 CDC5L CDCP1 CDK3 CDSN CEMIP CENPB CHCHD2 CHTOP CKAP2 CLDN4 CLU COA6 CPA4 CPD CREBBP CST3 CSTA CSTF3 CTSS CXXC5 DCAF1 DMKN DNAJB4 DOCK6 DSC1 DSP DTX2 DTX3L E2F3 EFNB1 EGFR ELAVL1 ELF3 EPB41L4B EPHA2 EPHA4 EPHA7 EPHB1 EPHB2 EPHB3 ERBB2 ETNK1 ETV6 EVPL FBXO28 FLG2 FOS FOSL2 FOXA2 FOXJ3 FOXP1 FZR1 GBP1 GLUL GON4L GPATCH1 GRN GTF2IRD1 H1-3 HERPUD1 HLA-A HLA-C HMGA1 HMGCS1 HMOX1 HNF1A HNF1B HNRNPA0 HNRNPA1 HNRNPA2B1 HNRNPA3 HNRNPAB HNRNPC HNRNPCL1 HNRNPCL2 HNRNPCL3 HNRNPDL HNRNPH3 HNRNPR IGFBP2 IL1R2 ING2 INO80D INTS12 INTS6L IRF2 ITM2B JADE2 JUND KAT5 KCTD14 KDM1A KIF16B KLF5 KLK6 KPNA7 KRT14 KRT24 KRT25 KRT27 KRT28 KRT36 KRT38 KRT71 KRT73 KRT74 KRT76 KRT78 KRT80 KRT84 KRT9 KRTCAP3 LAMB1 LCN2 LGMN LIMCH1 LIMS2 LIPA LLPH LONP2 LRRC58 LTV1 LYZ MAFF MAPK14 MAZ MBD3 MED19 MEIS2 METTL13 MID1IP1 MINDY1 MLXIPL MPRIP MRTFB MRTO4 MST1R MTA1 MTF2 MYB MYSM1 NAIF1 NCAPH2 NCCRP1 NCOA5 NCOA6 NDFIP2 NFIC NIPBL NKRF NOC4L NOM1 NONO NOS1AP NOXO1 NR2C2 NR2F1 NR2F2 NUDT3 OAS1 PABPN1 PALS1 PARP14 PARP9 PATJ PATZ1 PBX3 PCDH1 PDCD11 PHC3 PHF12 PHF14 PHF20L1 PHF8 PHLDA1 PHRF1 PIAS2 PIAS4 PIWIL1 PKNOX1 PKP1 PLA2G2A PLEKHG3 PLXNA1 PNN PNO1 POLG POTEI PPHLN1 PROS1 PRR15L PRSS2 PSAP PTK2B PUM2 PUM3 PWWP2A QSOX1 RACGAP1 RAD18 RALY RASAL2 RB1 RBL1 RBL2 RBM15 RBM25 RBM45 RBM5 RBM7 RBMX RBMXL1 RBMXL2 RCOR3 RERE RFX3 RHOB RHOBTB3 RNF126 RNF213 RNF214 RNPS1 RRM2 RSBN1 RUNX2 RYBP S100A7 SAFB SAFB2 SAP30L SCAF1 SCML2 SDC1 SENP1 SEPTIN6 SERPINB12 SERPINB3 SERPINB4 SF3A1 SF3A2 SF3B2 SF3B5 SFPQ SH2D3A SIN3A SIN3B SIRT2 SLC30A1 SLTM SMC6 SNIP1 SNRNP70 SNRPD1 SNX30 SNX33 SOX9 SP1 SP110 SPINT1 SPINT2 SRSF10 SRSF9 STRN STRN3 STRN4 SUPT7L SVIL TAF15 TAF1C TAOK1 TASOR TBC1D10A TBK1 TCF12 TCF7 TEAD3 TFDP2 TGFBI THRAP3 TIMM17A TIMP1 TMBIM6 TNS4 TPR TRA2A TRA2B TRIM25 TRIM32 TRIM65 TTF2 TXNIP UBL5 UHRF2 USF2 USP24 USP6NL VIM WDR62 WDR76 XPC YY2 ZBTB1 ZBTB14 ZBTB35 ZC3H11B ZC3H18 ZFP42 ZFX ZNF143 ZNF326 ZNF346 ZNF384 ZNF644 ZNF668 ZZZ3

Column: crc-22-0483-s01.xlsx-Seli_nuc_vs_MYXV_Seli_nuc-Gene_Symbol
Genes (403): AAAS ABCB6 ABHD2 ABRACL ABT1 ACIN1 ACTR1B ADAM8 ADGRE2 AFF1 AGRN AIMP2 AKAP8 AKR1C4 ANKRD28 ANXA10 AOC1 APLP2 APOD APP ARID3A ASXL2 ATF2 ATM AURKA AZGP1 B2M B4GALT5 BCL11B BNIP1 BPNT2 BPTF BRI3BP BSDC1 C11orf98 CA12 CAP1 CARS1 CASZ1 CCAR2 CCDC6 CCNB1 CCNB2 CD109 CD46 CD59 CD99 CDCP1 CDK19 CDK4 CDK8 CDSN CEBPB CEMIP CHCHD2 CHTOP CLK1 CLRN3 CLU CNBP CNOT11 CNOT9 COMMD9 CPA4 CRELD1 CST3 CTSS CTTNBP2NL CUL1 CXXC5 DCP1A DDX24 DHRS1 DHX9 DNAH5 DOCK6 DSC1 DUS1L DVL3 DYM ECT2 EDC4 EEF1B2 EEF1D EEF1E1 EEF1G EFNB1 EHF EIF2B2 EIF2B4 EIF2B5 EIF3F ELF2 ELF3 EMC3 EPB41L4B EPB41L5 EPHA2 EPHA7 EPSTI1 ERBB2 ERCC6 ERG28 ERLIN1 ETV6 EVPL EXOSC10 FAM111A FAM111B FANCD2 FANCI FARP2 FCGRT FKBP15 FLG FOS FOSL2 FOXA2 FOXK1 GALNS GALNT5 GATA6 GDA GEMIN6 GINS3 GLCE GNB1 GNPDA2 GOLGA3 GOLIM4 GPATCH8 GPHRB GPS2 GSE1 GTF2H2 GTF2IRD1 GTPBP10 GULP1 HAUS3 HDAC3 HDAC4 HMGCS1 HNF4A HNRNPA1L2 HNRNPC HNRNPCL1 HNRNPCL2 HNRNPCL3 HRAS HSPA6 IGFBP2 IL1R2 INF2 INPP4B IRF2BP2 IRF8 IRS2 ITGA1 ITM2B JADE2 JUNB KAT7 KCTD10 KCTD3 KDELR1 KDM5C KDM5D KHDC4 KIF11 KIF16B KIF20A KIF22 KLF5 KLK6 KRT16 KRT36 KRT38 KRT71 KRT73 KRT74 KTN1 LAMB1 LARP1B LBR LCN2 LEMD2 LIMCH1 LIPA LMNB1 LRPPRC LRRC41 LSM14A LYZ MAFF MAK16 MBNL2 MCFD2 MCU MED12 MED12L MED13L MFF MINK1 MLF2 MOB4 MOV10 MRPL13 MRPL23 MRPL24 MRPL3 MRPL32 MRPL37 MRPL38 MRPL40 MRPL42 MRPL58 MRPL9 MRPS18A MRPS18B MRPS24 MRPS30 MRPS35 MRPS5 MSRA MTSS1 MYB MYH3 MYO10 MYSM1 NAPB NBR1 NCCRP1 NCOR1 NCOR2 NDC1 NDUFAF3 NEFH NEK5 NENF NEU1 NIPSNAP1 NIPSNAP2 NOXO1 NPTN NR2F1 NR2F2 NRAS NSD1 NUDT2 NUDT3 NUP205 NUSAP1 OAS1 OVOL1 PALB2 PALD1 PALS1 PANK1 PARP14 PATJ PCDH1 PDPR PEX19 PHB1 PHB2 PHLDA1 PIAS1 PIAS4 PKP1 PLA2G2A PLCD3 PLD3 PLEK2 PLK1 PLPP2 PNN PPARG PPP2R1A PPP2R1B PRKACB PRKCI PROCR PROX1 PRR15L PSAP PTCD3 PTPN12 PTPRJ PUM2 QSOX1 RABGAP1L RACGAP1 RALY RANBP9 RAP2C RAVER1 RB1 RB1CC1 RBL1 RBL2 RBM45 REL RERE RHOBTB3 RIOX1 RLIM RNASET2 RNF214 RNPS1 RPE RPL36AL RRS1 RSBN1 RSBN1L RUSF1 S100A14 SAMD9 SART3 SATB2 SCAF8 SDC1 SENP1 SFT2D3 SIRT7 SLC25A17 SLC30A1 SLIRP SMPD4 SNX30 SNX33 SOX9 SP3 SPAG5 SPINT2 SPTBN4 SQSTM1 SSRP1 STARD4 STAT2 STING1 STMN2 STRN STXBP1 SUPT16H TACSTD2 TAF1C TAOK1 TAP2 TBC1D10A TBC1D5 TBK1 TBL1X TBL1XR1 TBL1Y TCF12 TCF7 TERF1 TFCP2L1 TGFBI TIMELESS TIMM17B TIMP1 TLE3 TMBIM6 TMCO1 TMED4 TMEM192 TMEM201 TMEM209 TMEM41A TNFAIP8 TNRC18 TNS4 TP53 TRAPPC9 TRIM24 TRIM25 TRIM65 TRMT1L TSPYL1 TTC34 TTN TXNIP UBL5 UBR5 USP6NL VARS1 VCPIP1 VIPAS39 VKORC1L1 WAC WASL YARS1 YIF1B ZBTB33 ZC3H18 ZC3HC1 ZFAND5 ZFP91 ZFR ZFYVE26 ZNF451 ZNF644
